Paper: PMC5524171
Gene lists read by software from the paper's tables and supplementary files (Rummagene). Names were converted to human gene symbols, whatever the organism studied; row order is not kept.

Column: NIHMS72593-supplement-Supplementary_table_6.xlsx-a_iPSC-tags-GENE_ID
Caption: over control variants (Fisher’s exact P = 1.4x10-6), and trait-specific enrichments for seven traits (**Supplementary Table 6**)
Genes (161): LIG3, FIBP, ARHGAP27, ACTRT3, DZIP1, FAM133B, TSFM, PSMC3, GALNT3, MX2, ITIH4, STAT6, SKAP2, CS, PSMA4, PCCB, STN1, PSORS1C1, EFCAB13, CR1, MLN, CAPZA1, PRKCA, TERT, NDFIP1, SLC22A5, GATAD2A, ZFP90, FADS2, C4B, GCDH, CDK2AP1, STX2, HLA-DMA, ACO2, SLC50A1, CUBN, CYP2R1, SLC38A9, TTLL4, TF, CLYBL, ZNF76, RNF5, SEPTIN2, SRGAP1, AHI1, IFNAR1, XPO7, CYC1, NELFE, EIF2B2, FAM180B, TSNAXIP1, CLCN3, ILRUN, CLIC4, LIN7C, NUP42, IRF5, TMEM248, CENPQ, AKR1C2, PLA2G6, DKKL1, GPRC6A, ZNF668, TSEN15, PGPEP1, OPN1SW, SCAMP3, SPDYE5, PIGH, LRRC37B, OLFML2B, HSD17B13, FES, NEGR1, RAB29, ATG16L1, ARHGAP1, THOC7, CRHR1, LDAH, POLB, PPM1M, STARD3, TSLP, CHMP4C, ATP5MC2, ACP2, PSKH1, NPTXR, SLC45A3, C4A, SLC60A2, PYROXD2, IPMK, SPTY2D1, MTCH2, STK33, PLA2G12A, MMUT, UQCC1, GAB2, CRAT, ALDH2, ZNF652, TCTN3, PEX5, EMG1, TNFRSF11B, SNUPN, ULK4, RGS14, TRAF3IP2, RIT1, ZNF354C, PSMD5, PSMC5, CD46, PGBD1, KITLG, UNC5A, QSOX2, HACD3, UFL1, ATP1B2, BAK1, SLC35D4, PRIM1, ALDH5A1, ANGPTL4, PLEC, IL4, SMG6, SYT10, CD164, SYCP2L, MED19, DOT1L, ABCC1, MFN2, FUT2, HAAO, RBM6, CENPU, ELOVL2, APOM, C2CD4A, HLA-DQA1, FZD9, CAPN15, KANSL1, PTPN2, NCOA2, BRI3, HEATR4, ASCC3, CENPT, ERAP1

Column: NIHMS72593-supplement-Supplementary_table_6.xlsx-a_iPSC-tags-GENE_NAME
Caption: over control variants (Fisher’s exact P = 1.4x10-6), and trait-specific enrichments for seven traits (**Supplementary Table 6**)
Genes (162): NPTXR, RIT1, AHI1, HAAO, TSEN15, MMUT, TF, AKR1C2, NELFE, PRKCA, SLC45A3, GATAD2A, UQCC1, NUP42, DZIP1, STN1, PSMA4, CS, PGPEP1, PLA2G6, PSMC5, SKAP2, HLA-DMA, IFNAR1, GCDH, MED19, CUBN, PSORS1C1, ZNF76, TSNAXIP1, PTPN2, SLC38A9, RGS14, CHMP4C, C4A, RNF5, EIF2B2, CAPN15, HSD17B13, ZFP90, LIG3, TNFRSF11B, SLC35D4, CCDC163, ANGPTL4, KITLG, FIBP, TSLP, ILRUN, ALDH2, TRAF3IP2, PPM1M, HLA-DQA1, NDFIP1, SYCP2L, ACP2, ATP5MC2, ZNF354C, SPTY2D1, CDK2AP1, FAM180B, BAK1, LRRC37B, DOT1L, ERAP1, PCCB, CD46, PSMD5, OPN1SW, TERT, ELOVL2, NEGR1, PYROXD2, MX2, STK33, ITIH4, IRF5, PSMC3, SNUPN, DKKL1, QSOX2, THOC7, LDAH, CYC1, ARHGAP1, CRAT, STX2, ZNF668, CAPZA1, CENPQ, FZD9, FAM133B, CD164, SRGAP1, PLA2G12A, BRI3, CENPU, MLN, NCOA2, STAT6, CRHR1, PSKH1, SLC50A1, FES, GAB2, EFCAB13, SLC60A2, CLCN3, OLFML2B, STARD3, ASCC3, CLIC4, CYP2R1, IL4, ATG16L1, SCAMP3, MTCH2, UNC5A, PGBD1, RAB29, TMEM248, CR1, TSFM, ZNF652, SLC22A5, TTLL4, ARHGAP27, FADS2, IPMK, FUT2, HEATR4, SMG6, PRIM1, GPRC6A, PLEC, POLB, MFN2, HACD3, UFL1, C4B, PIGH, SYT10, EMG1, XPO7, CENPT, ACTRT3, ZNRF3, GALNT3, ALDH5A1, KANSL1, CLYBL, RBM6, ABCC1, LIN7C, PEX5, ULK4, TCTN3, ATP1B2, C2CD4A, PSMB3, ACO2, APOM

Column: NIHMS72593-supplement-Supplementary_table_6.xlsx-b_iPSC-lead-tags-GENE_ID; NIHMS72593-supplement-Supplementary_table_6.xlsx-b_iPSC-lead-tags-GENE_NAME
Caption: over control variants (Fisher’s exact P = 1.4x10-6), and trait-specific enrichments for seven traits (**Supplementary Table 6**)
Genes (18): SLC60A2, FZD9, TRAF3IP2, STARD3, TERT, PRIM1, STAT6, MTCH2, ATP1B2, TSEN15, ZNF652, CLYBL, ARHGAP1, GCDH, RNF5, ZNF76, EFCAB13, PSMD5

Column: NIHMS72593-supplement-Supplementary_table_6.xlsx-d_iPSC_colocalisation-eQTL_gene_ENSEMBL_id
Caption: over control variants (Fisher’s exact P = 1.4x10-6), and trait-specific enrichments for seven traits (**Supplementary Table 6**)
Genes (208): PXK, INHBE, BTN3A2, DDX56, DEF6, DIRAS1, TSSK6, PTPN2, TRAF3IP3, EMB, WBP2NL, LACC1, ABCB9, ZDHHC8, CENPM, GPN1, SMDT1, ATF1, DOCK7, SRA1, NAGA, MAPKAPK5, YIPF2, KIAA0319, TRIP6, KLC1, KANK2, CR1, CDIP1, NADSYN1, TMEM52, TUFM, MMEL1, PPHLN1, TMEM219, PRR12, GDPD3, TTLL10, STMND1, NPIPB9, ACOT13, CLCN3, FIGNL1, MRPL20, ZFP90, TRIM59, XRCC3, PGBD1, IL20RB, NUP160, PDHB, FTCDNL1, SLC25A12, SMARCA4, NMB, ANKRD44, PCCB, SEMA6C, ZDHHC2, KIF1C, ITIH4, HIBCH, VPS29, SLC17A3, DMPK, SPCS1, PSME4, JAK2, ITPR3, CUL3, DNAH1, MSANTD2, CRELD2, TCTA, PLEKHM1, PTPRR, CFAP74, PPM1M, TSFM, MKRN2, SMG6, MPV17L2, MYO1D, METRNL, IRF5, CTSH, YJEFN3, CDC42SE2, MED19, YWHAE, GNAI2, FAM180B, TRAF3IP2, PHRF1, EFR3B, APH1B, OGDH, CNTN2, XKR6, ACTRT3, PSMD5, ELOVL7, RPTOR, DYNC1I2, PRMT7, IFITM2, SGF29, ARHGAP9, TSPAN2, STAT3, PDIA3, TDP2, FOXO6, MIER1, METTL21A, TCP11, TEF, RMI2, SMARCE1, SPIRE2, ATXN7, CD5, FUT2, ATG16L1, KYAT1, PMVK, FURIN, PFN1, LMAN2L, FAM13C, KIFBP, MAPK3, SULT1A1, SPRED2, RIT1, GATAD2A, ZMAT2, UQCC2, SLC4A1AP, NDFIP1, FKRP, FADS2, SCAMP3, MAIP1, DLD, INO80E, RNASEH2C, SLC22A5, FOXN2, CRHR1, MADD, PRRG2, ADAMTSL4, PTK6, CARD9, BCL7C, GLB1, SDCCAG8, NRGN, RPS26, L3HYPDH, EPHB4, RETREG2, SMIM19, UFSP1, RFT1, PCNX1, WDR82, CDK2AP1, IRF7, IPMK, PPP2R3A, DOT1L, DOC2A, TSHR, RNF112, STON2, EFL1, SKAP2, MTCH2, NPIPB6, LTBR, SERINC3, FAM120AOS, VAC14, DCST1, B3GAT1, HEBP1, IL7, MPHOSPH9, DGCR8, EEFSEC, ACAP1, ZNF76, ZSCAN23, NMRAL1, THOC7, NUCB2, MTRFR, WDR55, PARK7, ARFRP1, FCRLB, EPN2, ELAC2, CCDC122, MED30, INPP5B

Column: NIHMS72593-supplement-Supplementary_table_6.xlsx-d_iPSC_colocalisation-HGNC_id
Caption: over control variants (Fisher’s exact P = 1.4x10-6), and trait-specific enrichments for seven traits (**Supplementary Table 6**)
Genes (207): ATF1, RPS26, SRA1, KLC1, MPV17L2, KIF1C, DCST1, DEF6, SLC17A3, CDK2AP1, TSSK6, RETREG2, XKR6, ZFP90, DOC2A, TSFM, RPTOR, ZDHHC8, STON2, MED30, FAM120AOS, GATAD2A, MED19, PRRG2, DNAH1, KANK2, FAM13C, DIRAS1, MAPKAPK5, STMND1, MIER1, RMI2, CARD9, SLC4A1AP, PCNX1, FOXN2, PGBD1, PPHLN1, RNF112, RNASEH2C, SMARCE1, EMB, NPIPB9, EPHB4, ELAC2, MYO1D, YWHAE, PRR12, SCAMP3, NAGA, HEBP1, PLEKHM1, TEF, EPN2, THOC7, SLC22A5, NADSYN1, KIFBP, PDHB, DLD, IL7, PTK6, ZSCAN23, SPCS1, GLB1, ARFRP1, SLC25A12, PSME4, FOXO6, ELOVL7, ADAMTSL4, FCRLB, EFR3B, PPM1M, BTN3A2, INPP5B, SDCCAG8, JAK2, SKAP2, L3HYPDH, CTSH, MAPK3, CDIP1, CCDC122, LTBR, CFAP74, MPHOSPH9, TUFM, PTPN2, CRELD2, CRHR1, SGF29, PFN1, FADS2, MSANTD2, KRT222, CUL3, MRPL20, TCTA, LACC1, TMEM52, IRF5, NUP160, SMG6, MKRN2, MTRFR, TRIP6, DMPK, MADD, ACOT13, NMRAL1, IL20RB, TRIM59, APH1B, CDC42SE2, NPIPB6, OGDH, FIGNL1, YJEFN3, METRNL, XRCC3, TSHR, CLCN3, PARK7, PMVK, GPN1, CNTN2, FAM180B, ABCB9, ZNF76, PRMT7, CENPM, GDPD3, LMAN2L, DGCR8, TCP11, MTCH2, INO80E, SMDT1, SEMA6C, PHRF1, UFSP1, RIT1, ATXN7, ITIH4, TRAF3IP2, ACAP1, SPRED2, NRGN, PCCB, SULT1A1, WDR55, RFT1, NUCB2, TTLL10, EEFSEC, FTCDNL1, ANKRD44, SMARCA4, INHBE, METTL21A, PXK, IRF7, UQCC2, KIAA0319, PPP2R3A, ITPR3, MMEL1, TMEM219, PDIA3, FURIN, KYAT1, SPIRE2, PSMD5, FKRP, ACTRT3, BCL7C, DOT1L, WDR82, DDX56, ARHGAP9, SMIM19, DYNC1I2, HIBCH, CD5, TRAF3IP3, GNAI2, TSPAN2, B3GAT1, DOCK7, WBP2NL, ATG16L1, YIPF2, NDFIP1, VAC14, CR1, TDP2, NMB, IPMK, SERINC3, IFITM2, ZMAT2, ZDHHC2, STAT3, VPS29, PTPRR, FUT2

Column: NIHMS72593-supplement-Supplementary_table_2.xlsx-d_Asociation_with_expression-gene
Caption: 7.15 Mb in length with duplications outnumbering deletions by 2.8 to 1 (Fig. 1e, **Supplementary Table 2**)
Genes (1248): RET, RNASEL, ZCCHC12, KCNMA1, XYLT2, CDH23, HK1, SEMA3C, TMUB2, GPR162, RGS7, TAF15, CCDC82, AMPH, THSD7B, EIF4A3, SGCB, MN1, TMEM268, R3HCC1, SPATS2L, ASNS, MBNL2, CRABP2, CCDC102B, CCNE1, GLOD4, CD79B, RPS15, ZNF711, OPTN, NKIRAS2, NAP1L1, RGS12, JRK, HS1BP3, SOX5, SP5, FN3KRP, RGS17, TCTN3, NSF, RHOB, PLEKHA2, NTM, SYTL3, SPINT1, PARP2, MYBPC1, TTC21A, CALB2, SLF2, AASDH, PRPH2, MAP7D3, HMGCLL1, RFTN2, RBPJ, GRIN1, MTMR4, GET1, CCDC186, RNFT2, DPPA5, TTLL7, TAGLN3, IGDCC3, RPS24, ODF2, L3MBTL1, SMUG1, ZNF333, TTC8, WASF3, ATL1, MTARC1, CNMD, CALN1, SFXN3, SSUH2, TRIM63, TPX2, EPHA7, ART3, IVD, FNDC5, REC8, AFF3, RHOT1, FOXN3, INPP5D, SLC35F1, EEF1A2, CASP9, HAPLN3, QTGAL, ADD3, INPP5A, CKAP2, FRMPD4, SP110, MAFB, SCAMP5, SLK, CFAP20DC, NOTCH1, ZC3H12C, EPHB6, GID4, MOB1B, PAN2, USPL1, NKD1, SLC44A1, TAF5, ATP2B4, SMOC2, KBTBD7, MLKL, LOC728392, LARGE2, SGMS1, BCL2L1, CIRSR, OXR1, MTURN, TUBB2A, NAMPT, NKAIN2, HS3ST2, KANSL3, EMP3, UCMA, DTNA, TESC, PPP1R17, ZMAT5, ZBTB20, DPH7, LHX6, POU3F2, CASZ1, KCTD8, ADRA2A, BEX1, METRNL, BTG3, ABHD4, ALDH3A2, TGFB1I1, RNF213, PPM1H, COG1, PUS1, PBX1, PPM1D, TNFRSF19, ZNF518B, ATG4A, MAPKAPK5, SORBS2, MED13, RNF112, FBXL2, GDF3, HECTD2, HEXD, PPM1B, UBALD2, CEP44, RAB22A, HES4, BCL11A, CD82, LCOR, ADGRG2, TTC23, ZZEF1, IQCK, NT5C3B, NDUFS5, ST8SIA1, CNTNAP1, SLC10A7, AIG1, ANKRD16, TACO1, CDK7, THOC5, HEYL, EFNB2, MIS12, NBPF1, TMEM101, SAMD8, SOST, KATNIP, WDR1, ZFP36L1, PPP1R1A, DNAJC1, KLHL35, SYNJ1, MEIS2, ISOC1, PCGF6, BRCA1, NEFM, SLC12A8, TNNC2, CENPC, ADAR, KCNAB1, DNA2, SIAE, FLNB, FAM120B, UFM1, CBR4, EFNB3, NR2F1, SLC30A3, USP5, HSD11B2, UBA6, DPCD, CR1, TEAD4, LIG4, MCM2, PPP1R3B, THAP12, UBE2K, TADA2A, PLA2G4C, MXD3, TUBG1, POLR3GL, CDCA7L, PTGS1, AP1M1, MDGA2, PLP1, FBXL20, PCYT1B, RPP25, PRUNE2, ME2, ZNF615, CNKSR3, PLCB1, ASGR1, SCG3, RPIA, CARMIL3, C17orf58, ZNF599, TMEM169, KCNT2, SPAG9, CBX1, XPNPEP1, ZNF438, PDRG1, SLC6A16, DCXR, RAD51C, CX3CL1, RBM3, CHGA, SHOC2, FAM241B, ZFP30, PLEKHA1, RIMS2, GNA14, ZEB1, DCX, GGA3, ZNF280D, TENT4A, KCTD2, NID1, PROC, MED18, ACTB, MRPL10, CNTN2, BCL11B, CALCOCO2, VWA8, PLEKHO1, USP48, LGALS3BP, USP6, SLIRP, GFUS, PSMG4, NRSN1, ELAVL3, CD74, COMMD7, IP6K3, TMEM38A, EDNRB, CNEP1R1, FAM149A, OXNAD1, MLF2, DCAKD, TMEM245, BTBD3, SENP7, RNF10, RSPH9, PUDP, CYB5A, SLC38A5, CLDN5, NPFFR2, LCMT1, MRPL45, SST, ABRAXAS2, KDF1, CCDC172, ATP6V0E1, MOSPD1, FGFR1OP2, VGLL3, MYOM1, CHST8, TMEM170B, REEP2, PREX1, RBBP6, HNRNPU, KAT2A, DYNC2LI1, MYBL1, CASC3, RHBDF2, COPRS, C2orf80, DENND11, CNTNAP2, MTBP, RPL34, TSPAN12, MIB1, SLC7A2, HS6ST2, ARMC2, LPAR3, CADPS, JOSD2, CITED2, PTPN9, DXO, CCR7, SKIDA1, HSPA1A, RIGI, FNDC3A, OGFOD3, GJC1, IL32, BFSP1, AXIN2, UNC5A, KLC1, TMEM229A, PCDHB3, EIF4EBP1, BNC2, ZNHIT2, GJB7, AGGF1, CLK3, AGFG1, DCAF7, MRPS7, OTX2, VAT1L, PSMB8, TOGARAM1, NARF, TSPAN4, MAP3K5, ACTL6B, EPB41L4B, PAQR3, SINHCAF, RUFY3, TOB1, MAOA, NR3C2, SDSL, MRPL11, CLYBL, MMRN1, ZNF425, PSMB3, ZNF823, MPPED2, NOL12, PIBF1, ARHGAP42, HMCN1, KCNQ3, HM13, HEMK2, CACNB3, PDPN, MRGBP, CLXN, CYTH1, SELENOV, MAPK10, SLC60A2, PPP2R2D, TRIM45, RARB, FAR2, PIGF, MAGEH1, ILDR2, SRP68, GPAM, FAM90A1, SPAG1, CHTOP, LHFPL4, ZNF672, POLI, CYP26B1, DUSP10, C6orf132, SIRT4, SMARCE1, ARFGEF3, NUP133, GRN, FGFBP3, DAZAP1, RHBDL1, LIG3, SLC37A1, ZSWIM7, IQCN, GNA13, PSAP, CORO2A, TMEM151A, FAXC, SLC16A9, KBTBD6, SUMO2, PFKFB4, BASP1, COMMD8, GAS1, COXFA4L2, CCDC50, TEAD1, MED23, PHACTR3, NDRG2, STEAP3, BNIP3L, RGS10, ZNF112, A2ML1, CD47, GCLM, MAPDA, PPP2R2A, EPHA1, ENPP4, WSCD1, ABCG1, CDC42SE2, SKP2, CYP2R1, INSC, KLHL13, AKIRIN1, ACLY, ADAMTS8, SORCS3, ASB1, GGACT, IFT74, PLPP2, CRB3, HEATR6, MYO19, RAI14, CNTFR, MKX, ACADVL, WNT3, RAC3, FBXO11, GUCA1A, HJV, DNER, CAPZB, ALG10B, WDPCP, RIPPLY2, C2CD5, ANXA11, EID2B, DOCK1, NIPA1, DPY30, ITM2C, SYP, STXBP6, ZCWPW1, LYPLA1, FGF3, KHDC3L, PTPDC1, FOXO3, RPL23A, ATP5F1D, ZNF226, H2BC5, MIF4GD, TEX2, PRCC, RASGRP1, SLFN5, TOM1L2, IGSF21, LPCAT1, CAMKMT, DYNLL2, DAXX, CENPE, DNALI1, GRB2, JMY, POLR3G, CPT1A, ST8SIA3, RPL23, DACT2, PRKAR1B, AKIP1, GABARAPL1, NIBAN1, UTS2B, RABAC1, RSAD1, CHODL, TMEM45A, KIF16B, ARHGEF39, EPOP, TUBD1, FASN, ABLIM1, CA8, EDRF1, CAT, CXCL16, TSC22D1, METTL2A, DNPEP, CNNM2, MAPT, ZC3H11A, NRXN3, TNFRSF10B, PLCD1, ZNF296, BPTF, EIF4E2, STX12, RUNDC1, DUSP3, GABRG2, SLC16A14, RELB, PAK1IP1, METTL23, DLGAP1, CEP95, MEGF10, OLIG3, PAFAH1B3, SLC16A10, STX8, MAPK12, RHBDD3, SCPEP1, TMC5, MXI1, CSTB, EPCAM, CPXM2, SDK2, NNT, NAAA, NSD2, EPN2, CWC25, ACRBP, SNRNP200, TMEM92, ALS2, SUZ12, STAT3, PHF20L1, TRAM1L1, HOXA2, PNMA8A, ARMH3, WSB1, PRR14, NLGN4X, UBE2C, WNT8A, DENND10, FBXL13, SCRN3, ABCA1, ZNF608, TMEM198, SEPHS1, BUB3, SPATA7, MDN1, MRPL18, NLRP7, JPT1, ROBO2, TRIM5, H3-3A, KEAP1, SLC35B1, C10orf88, MAP7, YBX3, FLOT2, FOXA3, CHD1, CUEDC2, RUNX1T1, NBEA, CDH6, DHRS3, PTN, LHFPL6, WNT10B, SEMA4F, ENKD1, H3-3B, TSPYL5, ZNF589, MXD4, TOP2A, DHX40, SEC62, EIF5B, PYCARD, CPS1, THBS3, GRTP1, COX7C, FAM8A1, AAMP, COIL, ARL16, CCDC160, MAPK1IP1L, RASGRP2, DVL2, SIL1, MRPS23, HRH3, TLE2, H2BC9, KIAA1328, MGAT4B, BIK, GOSR1, PPP1R14C, FZD5, MEGF11, SH3BGR, SCML1, HCFC2, PLEKHG6, TMEM263, DUT, SCNN1A, MMD, ARMC7, CPLANE1, AK4, LRRC3B, CAP2, TAFA4, ZNF346, P3H4, ABTB3, ANAPC13, MGMT, CYB561D1, RXRB, GALNT16, SRGAP3, TUBB2B, CLEC16A, IFI27L2, WBP1L, LAPTM4B, STMN2, PSMD12, RAB36, EPHX2, SLC38A1, TMC6, BBS9, PTPRN, TEX10, NEK1, ARPC5L, ARRDC4, ERAL1, MYL6, RSRP1, OSBPL5, CADM1, GALNT18, ANO3, SUPT3H, ZNF25, TEX19, ANO4, INTS2, TIMP2, CDK5R1, SLC7A3, ZNF2, AKR1C2, AIF1, RGMB, DCLRE1A, FRMD3, ARL4C, NHLRC3, ZSCAN9, SERINC1, MPP2, GBX2, FHL2, GDPD1, ACYP1, DDX5, DHX8, DCLK2, GLS2, CCDC167, NUFIP2, RETREG1, BICD1, MYOZ3, SNX11, ENGASE, POP7, SFMBT1, OSBPL10, NCKAP5, DEPTOR, MTMR6, CTNS, DUSP14, MAP3K3, MYL12B, RCCD1, PCDH8, VPS25, DESI2, CSMD2, LIN7A, ARL3, FOXO1, DNAJC12, PLEKHH3, DNAJB2, TRIM9, SLITRK5, GALK1, LUC7L3, CLMP, ZFP90, APPBP2, FBXW4, MCM3, TTC29, RTN1, HCN1, DPF1, MFNG, CD7, TRAPPC11, MTR, DRAXIN, COL7A1, RFLNB, ID1, AFMID, CLDN1, ZFP2, STAT5B, STC2, LRRC59, JPH1, GMPS, NDN, BIRC5, NUDCD2, TCEAL5, MPIG6B, GSTO2, PIGH, ABTB2, DHFR2, TMT1A, ETV5, C5orf58, FCHO2, CXCL12, STXBP4, SACS, UAP1, UNC79, ICAM3, POLDIP2, HES5, GFRA2, USP44, CDCP1, CAMTA1, SYNGR1, CCM2L, FHIP2A, TMEM208, RHOJ, CCNJL, DPPA3, SMAD5, AKR7A3, HPS4, TARS1, PLD5, UBALD1, GNPTAB, ATP1A2, CDV3, GLT8D1, POGLUT2, LGI1, PRADC1, HOXB2, ODAD4, KDM3A, SLC35F2, NRG1, MAFG, RNF135, ZNF521, NOL3, MDC1, VPS13B, CSNK1G1, TRIM36, YAF2, GHDC, HLA-DPB1, FST, ATG10, LRIG3, NRCAM, PCTP, VEZF1, ONECUT2, UNK, ANGEL2, TBC1D28, CDC16, DUSP16, LINGO1, PSMD3, SEMA4B, CEND1, FBP1, ZNF114, SLC19A1, SUMO3, SNX4, TMEM175, EDEM3, ZNF613, ZNHIT3, SNRNP35, FZD9, ISOC2, FAM162A, NR2F2, RAPGEF5, RASL10B, PLAC8, ZMYND12, HOXB1, LRRC38, BCHE, SEC14L1, DIAPH3, RNF41, HAGH, SLC22A2, NCAPH, SCG5, CDC42EP4, PRKCQ, LAYN, SPOCK1, GAA, ASIC1, CFTR, SLC15A3, SLC39A11, SDF2, LZTFL1, LRRC23, PLEKHG1, ADGRG1, ZNF805, SLC5A6, TMEM98, CHRNB1, INTU, MAP7D1, OPRL1, DACH1, FAAP100, WBP2, PLEKHM1, FBXO8, MGAT4C, SLC27A2, KCTD18, CA4, MAP2, SEMA3B, WDR13, LAMP5, ZNF385C, PRPSAP2, INTS13, CDR2L, PIAS2, SHMT1, ZFYVE16, SPOP, ZFHX4, ALKBH5, PRPSAP1, CERCAM, SFR1, ATP6V0A1, GNG4, NUP85, CANT1, MPV17L2, CHAC1, TCF7L1, OVOL2, AHNAK2, BRAF, LRRC8D, OXLD1, SLC43A2, MON2, SMAP2, H1-0, ZNF214, MMS19, WBP11, CTBP1, GLB1L3, DFFA, ACTG2, NDEL1, KATNAL1, TCEAL8, DOCK5, VPS8, CRISPLD1, OLFML3, BBS2, PPP1R3C, SLC2A12, FUT1, GLDN, TNFAIP1, SLC24A1, TMEM200A, SLC26A11, TLE6, IMPA1, CDC50A, DNTT, RFNG, ARK2C, CLBA1, ARL4A, USP36, PAK6, SENP5, MED1, UNC5CL, TMEM106C, SPAG6, NAT9, STARD3, OLFM3, RIMS4, CAVIN1, TMEM120A, NTRK2, LRP11, PIEZO1, SDR9C7, PPP1R14B, FOXJ1, MAMLD1, SERPINB1, ZNF624, PPP3CA, RUMY4, NSRP1, SREK1, FDXR, GABRB3, LDB1, RIOK3, PKD2, CHRM3, MED22, DNMT3B, ABHD17C, PRKAR1A, LLGL1, CFAP144, CBX2, ANKRD40, STX2, LARP1, KLHL28, ANGPT1, CSE1L, PPM1F, DHRS11, KLK11, C1S, TMEM121B, NHLH2, DDX59, ANAPC11, MAL, DMKN, ARL6IP5, CPNE8, RHEBL1, NLK, ZNF525, SYTL4, HPS1, MTM1, GRM4, TRIML2, UTP6, TRO, PYROXD2, CDKN1B, CFAP36, OTOF, FUS, PRR35, CTSC, PIEZO2, AP1M2, NKAIN1, CAMKV, ANO2, TMEM67, MEIS3, PCDHB5, HFM1, SLC13A3, SMARCA1, SPR, GSTA4, FAM124B, BAIAP2, ANKRD10, CDC25A, ARB2A, MCOLN2, TTC39C, MKRN2, FANCC, ZDHHC6, COX4I2, IL23A, SLCO1A2, KCNS3, SKAP2, DPY19L1, TMEM138, LAMA2, ALDH5A1, COPS7A, NFE2L3, NALF1, C1orf94, PRKCB, DNAJB12, TM9SF4, PCYOX1L, PALM, EED, GGH, PDZD8, APOL2, LRRC37B, SMNDC1, PRKCA, ZNF703, VMP1, CHRFAM7A, MANEAL, RAMP2, ANKRD9, ZNF658, FGF9, CYB5D2, JMJD6, KANSL1, FXYD5, MAP2K7, AP3M2, DBR1, FEM1B, DPM3, TMPRSS2, DYNLRB1, ERBB3, PNPLA8, RBM47, NDRG3, NIN, MAEL, DCTN3, SCNN1D, PIGN, ULK2, OSBPL7, HCK, RNF144A, CERK, GGNBP2, ENOX2, TRIM68, CAVIN3, ADRB2, METTL9, SUMF2, FAM53A, AURKC, ADGRL2, ELMO2, DNAJB6, SIDT2, ELAPOR2, MRAP2, NMT1, NFKBIZ, FZD2, NICOL1, WDR5, ADORA2B, C21orf58, CPD, TRIM54, PLBD1, ROR2, TSPAN13, CCNG2, PKMYT1, ZFAND2B, CYP26C1, ASCL1, BCKDHB, CSRNP3, DACH2, SWT1, TFDP1, PGBD5, WNT3A, ZEB2, UCP1, COLGALT2, TIMM23, SEPSECS, DLL3, PLPBP, BDH1, FGD4, CHD7, SMYD3, SMOC1, IL10RB, GPS1, SRM, LYSMD2, NCOA6, HNRNPR, OXSM, TMEM183A, ACSF2, CHCHD10, FCSK, DNAAF9, SLC24A3, MBP, CSK, AKAP17A, RNF122, PRTG, DNMT3A
